Source: Rummagene, which extracts columns of genes from supplementary tables. Genes are given as human symbols even where the study used another organism, and not in the table's order.

Genes (8): C12orf57, C2, C3, C4A, C5, C6, C7, C9
Column: main.nxml--Mean
Caption: alpha, item-total correlation, and the split-half technique available in SPSS under reliability analysis (refer **Table 1**)  EFA results with reliability and validityCodeC1C2C3C4C5C6C7C8C9C10C11C12

Paper: PMC8525191
